Paper: PMC8478202
Source: Rummagene, which extracts columns of genes from supplementary tables. Genes are given as human symbols even where the study used another organism, and not in the table's order.

Column: pone.0257254.s011.docx-0-Unnamed_0
Caption: S1–**S3**  Enzyme digestion for clones transfected with both gRNA2 and gRNA3.2.(DOCX)  Click here for additional data file
Genes (8): C3 C7 C9 C5 C6 C4A C2 C12orf57
